Paper: PMC8055973
Source: Rummagene, which extracts columns of genes from supplementary tables. Genes are given as human symbols even where the study used another organism, and not in the table's order.

Column: 41467_2021_22550_MOESM4_ESM.csv--Cluster
Caption: Supplementary Data 1
Genes (6): C2 C3 C4A C5 C6 C7
